Gene lists read by software from the paper's tables and supplementary files (Rummagene). Names were converted to human gene symbols, whatever the organism studied; row order is not kept.

Genes (16): CHI3L1 CHI3L2 PTGS2 S100A10 S100A4 S100A7 S100A8 S100A9 SEMA3A SEMA3E SEMA3F SEMA4A SEMA4D SEMA6A SPARC SPP1
Column: cancers-13-03253.nxml--Factors_Regulating_Angiogenesis
Caption: of endothelial cells, and the pro-angiogenic action of S100A4 is synergistic with VEGF [30] (**Table 2**)  The mode of direct action of recombinant proteins involved in angiogenesisS100A4S100A7S100A8S100A9SEMA3ASEMA3ESEMA4AYKL-39YKL-40SPP1SPARC peptides FSEN and FSECCCL18

Genes (11): CCL18 CHI3L1 CHI3L2 S100A4 S100A7 S100A8 S100A9 SEMA3A SEMA3E SEMA4A SPP1
Column: cancers-13-03253.nxml--Purified_Factor

Paper: PMC8268686
